Paper: PMC5955399 (part 3 of 3)
Gene lists read by software from the paper's tables and supplementary files (Rummagene). Names were converted to human gene symbols, whatever the organism studied; row order is not kept.

Column: oncotarget-09-23274-s003.xlsx-v_ITGA6cells_postcc_origident-gene
Caption: differential gene expression in glucose- versus fructose-cultured ITGA6-expression cells. For full gene list see **Supplementary Figure 5Av**
Genes (164): S100A11 CSTF1 RPS19 GSTM4 ATP5F1E SHISA2 SELENOW SERPINB9 STMP1 FKBP7 TRAM1 STAT3 PDLIM1 CD47 KIFC2 EDARADD NDUFB2 RPL35A PAM CDCP1 TNFSF15 CYP1A1 BNIP3 ELK3 ARMC8 NRP1 MRPL37 ACVR2B CTNNB1 SLC39A4 MAPKAP1 TXNIP TMX4 GALNT1 CCND3 LDB2 EMP1 CYP1B1 ZDHHC17 TMEM41B TPI1 PSPC1 ABRACL ZFAND6 HUWE1 PLEKHA5 RNF213 AKAP1 CPD MMP14 ADNP EHF NR2F2 MRPS18B S100A13 RPS3A PGAM1 ATP5MJ STC1 SLC52A2 EPHA2 C15orf61 CITED2 CEBPB ALDOA UQCRQ TFAP2C GPI PDZD11 TGFB1 SKIL NDRG1 MZT2A NFE2L2 RPL30 CSNK2A1 SLC43A3 ENO2 PIGU COPB1 PRDX3 ME1 IMMP1L PKM RPLP1 COX6C ZNF326 CFAP44 PDGFC RPS2 RHOC RPL27 SPDL1 MRTO4 JAGN1 KHSRP SLC25A37 RPIA IFI30 COX6B1 FBXL15 SLC25A5 TRIP11 GLG1 HLA-G TMEM160 HDAC1 COA7 GBE1 MBNL2 NOG LDHA GLRX2 RPS4X GSTO1 IFT25 RAI14 MIF ADPGK CDC42EP1 COX8A EEA1 POLE4 EEF1E1 MSI2 TACSTD2 RPL19 SMARCA4 ANKRD10 TMEM14B UNG AK4 ARRDC3 PNPLA6 CLDND1 PPP4R1 GOLIM4 MRPL57 ACTB AKAP9 DYNC2I1 SKAP2 NDUFB1 ITGAV NUDT16 AKAP13 S100A4 HINT1 TMED1 PLCG1 OAZ2 STK38 PDK4 EFNA4 SLC16A3 MYH9 ERO1A PPP3CA STK10 PGK1 IGFBP3 WFDC2 CNIH4 RRAGA

Column: oncotarget-09-23274-s009.xlsx-fructose_up-Formation_of_a_pool_of_free_40S_subunits_pathway_p_1_0E-6
Caption: filtered based on positive ITGA6 expression and reanalyzed; (Figure 5Bv, Supplementary Figure 4C & **5G**)
Genes (8): RPS19 RPL30 RPLP1 RPS4X RPS2 RPL35A RPL27 RPL19

Column: oncotarget-09-23274-s009.xlsx-fructose_up-oxidative_phosphorylation_pathway_p_1_2E-4
Caption: filtered based on positive ITGA6 expression and reanalyzed; (Figure 5Bv, Supplementary Figure 4C & **5G**)
Genes (7): NDUFB1 COX6B1 COX8A UQCRQ NDUFB2 ATP5F1E COX6C

Column: oncotarget-09-23274-s009.xlsx-glucose_up-Glycolysis_pathway_p_1_5E-9
Caption: filtered based on positive ITGA6 expression and reanalyzed; (Figure 5Bv, Supplementary Figure 4C & **5G**)
Genes (8): PGK1 ALDOA ADPGK PGAM1 PKM ENO2 TPI1 GPI

Column: oncotarget-09-23274-s009.xlsx-glucose_up-LEF1_transcription_factor_binding_sites_p_3_2E-3
Caption: filtered based on positive ITGA6 expression and reanalyzed; (Figure 5Bv, Supplementary Figure 4C & **5G**)
Genes (28): OAZ2 WFDC2 PDLIM1 ADNP CTNNB1 LDB2 BNIP3 MMP14 CYP1B1 STAT3 SKIL SMARCA4 PLCG1 ELK3 CITED2 PPP4R1 PDGFC ACTB NR2F2 AKAP9 MSI2 ARRDC3 ANKRD10 GBE1 ACVR2B EFNA4 MBNL2 STC1

Column: oncotarget-09-23274-s009.xlsx-glucose_up-NGF-TRKA_signalling_pubmed_p_5_9E-13
Caption: filtered based on positive ITGA6 expression and reanalyzed; (Figure 5Bv, Supplementary Figure 4C & **5G**)
Genes (29): MYH9 GLG1 PGAM1 HUWE1 ADNP PPP4R1 ITGAV CPD TPI1 PGK1 GOLIM4 STAT3 MSI2 KHSRP CTNNB1 PNPLA6 ERO1A EPHA2 SMARCA4 AKAP1 PSPC1 PLCG1 RPS3A PKM ENO2 ALDOA CSNK2A1 LDHA GPI

Column: oncotarget-09-23274-s009.xlsx-glucose_up-Focal_adhesion_cellular_component_p_4_1E-3
Caption: filtered based on positive ITGA6 expression and reanalyzed; (Figure 5Bv, Supplementary Figure 4C & **5G**)
Genes (11): CTNNB1 RPS3A PDLIM1 EPHA2 CCND3 MYH9 CDC42EP1 NRP1 ITGAV MMP14 ACTB

Column: oncotarget-09-23274-s004.xlsx-i_GLUcells_postcc_r_75_1vALL-Unnamed_0
Caption: literature, therefore we also examined these cells in isolation, based on the above clusters (**Supplementary Figure 5Bi**)
Genes (692): TM9SF3 ANKRD26 CEP350 TEAD1 CCDC47 ITM2C DUSP4 AP1G2 SAA1 MARK3 PDXK SYNE2 NT5C3B B4GALT3 HNRNPM TTC14 MARF1 FRMD6 LYPLA2 DICER1 ZNF638 KDM3A ATXN2L TXNRD1 UTP23 FLYWCH2 ZC3H12C ATP1B1 TMEM132A ZC3H13 TBC1D17 SAA2 LARP1 LSM7 MAL2 TGOLN2 MOB2 STRBP MORC4 CBX5 SAT1 EDARADD MIER1 CTTN PTPN11 DPH3 DDX24 GBE1 SRA1 NCOA4 CHML CFAP44 RPN1 ITGB1 GPR107 AKR1C3 TMED3 PTPN1 ARL2 CTNNB1 H6PD PI3 DNAJC25 MED24 PPWD1 ITCH UBIAD1 MSI2 SETD5 ATF7IP SECISBP2L HLA-B PTMS FAM193A LUC7L3 MARCKSL1 HLA-A MT1E TPI1 DST AGL TBL1XR1 MLF2 PNN IAH1 IGFBP4 RAI14 AP2M1 ZKSCAN1 GOLGA4 DHX36 AKAP8L STRN3 RPSA IFNAR2 BLTP1 EHF SLC25A36 USP16 FARSA CAPN7 SLC44A2 TLN1 CD82 FTH1 LIMCH1 TUG1 TPR PDCL3 TES CLPTM1L PRPF38B MRPS18A C8orf33 ADAM8 ZNF106 CRIP2 TMED2 DMTF1 SMAD5 MT1X GOLGB1 TOP2A KLC2 BCAP31 GLCE PDS5B TBCC NADK2 LGMN TAOK1 ZNF292 TALDO1 ARPC4 TUT4 MIMS2 ACAT2 SFPQ TFAM RESF1 BDP1 SWAP70 BAG6 TAGLN2 RPL10 EP300 KMT2A SETX ROCK2 NCDN AKAP9 INO80D REEP5 COX7A2 ALDH18A1 NUFIP2 USP53 ERO1A ZBTB38 YES1 SDF2 AGR2 SNW1 S100A2 ANXA2 SCYL1 RNF167 MMP1 TLR4 MAT2A SMG1 UBE2L6 GPSM3 DNAJC10 TTF1 PLAC8 PGK1 TRIP11 PRC1 EZH2 ZRANB2 CREBRF HDHD5 ACTG1 SPART KTN1 PRDX2 TSLIG2 PDIA3 HNRNPU LTAP1 REXO4 ZC3H11A CSGALNACT2 PDZD11 LRRC27 RIF1 MRPL52 PPP1R12A ENO2 PRDX3 DYNC2I1 BMS1 PPP2R1A RER1 NFATC2IP ANKRD11 BRD7 RBM41 HSPA8 ALOX5AP ARPC5L ATXN2 CD9 KIF27 CXCL3 MAN1A2 WDR82 GPN3 PRKDC TSR1 SEC31B SKAP2 CERS2 CEP135 TMEM205 SPDEF SMARCA1 MRPL28 TMEM183A MAP4K5 INSIG1 ESCO1 LAPTM4A RNF115 KDM5C NKTR NAMPT PFKL ANGPT1 C6orf62 SMARCE1 NAP1L4 METTL17 TNFSF15 CHD8 PNO1 BRWD1 PURB SYNRG AKAP13 TPM4 REV1 PIH1D1 PCM1 EFCAB14 VSTM2L SYNGR2 KCTD20 SMC6 INPPL1 GLB1 GOLM1 ALDOA SRSF2 SLC16A3 SOS1 SLTM TTC17 ATF6 KDM5B SPTLC2 COPB1 SNRPF HLA-DRA ANKRD49 C1R SESN3 TTC1 PLCG1 EPC1 SMAP2 DPP7 ANKRD12 SMARCA5 REST IFT54 MIS18BP1 E2F7 PKM PEG10 DCAF6 GALNT1 ARHGAP5 MESD WBP11 ALCAM EEF1A1 MYLIP ARMCX3 GTF2I EIF3A GTPBP4 NFIC CLPP BMPR2 CKAP2 PTBP1 NDUFB7 CNOT6L CSF2 TCP11L2 CTSD NCOA6 LGALS3BP ZC3H12A FUCA2 HMGA1 ADAM17 STAT1 LCN2 FNBP1 ARFRP1 RTL8A TUBGCP2 GSPT1 DLG1 CFAP97 ACBD5 FAM91A1 MYL6B CCN1 RTL8C IL6ST CXXC5 KCTD3 TFRC CD47 CLDND1 CD74 BLOC1S6 CLINT1 FNDC3A MEF2A EPS8 GPATCH8 CSNK1A1 BRMS1 SERPINA1 LARS1 TRIP12 RFC1 TMF1 WAPL ITGA6 NOL7 PRP4K MAP4 EPB41L2 SCRN1 HIF1AN GAPDH PRKCSH MTR PHF20L1 SMC5 ABCF1 P4HB BSG SAR1A CHURC1 TAPBP DHX29 LMAN2 STAU1 CFAP298 MATR3 ETS1 ICE1 RECQL TAX1BP1 POLK CEP162 GLRX5 NIN TMEM14C HNRNPA1 TSC22D1 ZNF251 ARPC5 TACSTD2 STRN4 YBX1 SRSF4 RABGAP1 ADGRF5 EIF4EBP1 USP47 CENPF CUL5 RNF19A PLPP3 NUCLEOLIN RPS3A CLCN3 SAA4 PPFIA1 PSMC4 JMJD1C AKR1B1 BRK1 UBE2K RPS2 PAK2 IL6 HSP90AB1 HDAC6 LPXN CDC5L JUNB HDAC2 ZNHIT6 ATP2B1 SYNCRIP NECTIN2 NARS1 CFH UPF3B SLF2 SMC3 SRSF6 PSMB4 NIPBL BAZ1B PSAP RPAP3 CDC42BPA ACBD3 ZCCHC7 PPIG TSC22D4 ELAVL1 SCAND1 GNB1 FAM107B ISG15 PDP1 OS9 ERH ITGA1 FAM120AOS ELK4 DIAPH2 MRPS12 HNRNPD SUPT5H ZSCAN30 RBM23 CAPN1 UCHL5 TACC2 NDUFA13 EEA1 CUTC PPFIBP1 RASD1 ANKRD17 ATG3 ADRM1 B4GALT1 CAVIN1 ICAM1 ELOF1 UACA OSBPL8 TIA1 CANX ANGPTL4 SERPINE2 PUF60 SF3B4 EIF4G2 FAM174A TPBG G6PD TCEAL1 WFDC2 HSPBP1 SF3B1 SUB1 ATP6V0E1 TSR3 CXCL8 MAP1B MEA1 AKR1C2 TFPI2 SDC4 SUPT6H PHF8 PFKP CHD3 TASOR2 ASH1L SLC25A24 SZRD1 TMEM186 TPM3 METTL25 OXSR1 PGAM1 OXA1L IGF2R DVL1 LIMA1 CEBPZ MAP4K4 MXI1 EZR CCT7 ERBIN STX2 YME1L1 BABAM1 RABGGTB TRAPPC1 SLK RPN2 RBM28 MYH9 MIA3 SCD5 LSM1 CLDN4 GMCL1 ZMYND8 MRPS5 IWS1 SMIM14 BAX GALNS ARL16 USP7 BANF1 RAD21 STT3A PSMD7 HSPH1 CUEDC2 GRINA NAPA HLA-DPB1 BIRC3 NEDD4L TMX4 CD99L2 RFXANK FDPS RERE ING2 UBE2V1 CYB5R1 RANBP9 TSPAN19 PNPLA8 CEP290 SMC4 BRD8 GTF2F1 ARHGAP29 TTC3 ACSL4 SLC38A2 CCNK BOD1L1 LGALS8 ALKBH5 IFITM3 TMEM59 H4C3 CAMSAP2 HTATSF1 TUFM RB1CC1 ZNF3 GPX3 CHMP4B CXCL2 TMOD3 UBE2Q1 NFE2L1 MACF1 PSMG4 ZCRB1 NFYC MRPL45 DDX6 NXPE3 PTRHD1 PPP4R3A ATF6B PPT1 LDHA VPS25 ODF2L PPP4R2 ORMDL1 GTF2A2 HLA-DQB1 GNL1 CD14 ARHGAP12 MAGI3 ZG16B PBRM1 SUPT16H FNBP4 BPTF KRIT1 SH3GLB1 XRN1 MRPS15 SF3B3 PAM ALKBH6 SUGP2 HUWE1 GNG12 PRRC2C C5orf15 ZFC3H1 IQGAP1 RBM25 IPO7 TNFAIP2 AR SSR2 FNBP1L H1-4 RSRC2 PLOD1 JAK1 TCEAL4 PHF3 STC1 TMPO HAS2 RSU1 DNM1L WLS ELK3 SMARCC1 SUMO2 SLAIN2 CAMLG GALNT7 SPAG9 ZCCHC9 PRPF40A APLP2 HNRNPH1 RING1 CWC22 SHOC2 VAT1 ATRX CPSF2 BTN2A1 CLIP1 SET ZFR ALDH3A2 NQO1 CAST AFF4 ZC3H14 ACTR6 HMGN2 TRIO TAX1BP3 AP2S1 CCDC50 CEP170 MRPS35 M6PR C3 RPSA2 STIM2 HP1BP3 ACIN1 TGIF1 CALB2

Column: oncotarget-09-23274-s004.xlsx-ii_allcells_postcc_r1_0Bv0A-Unnamed_0
Caption: literature, therefore we also examined these cells in isolation, based on the above clusters (**Supplementary Figure 5Bi**)
Genes (557): PCM1 SAA1 SREK1 BST2 ZC3H14 ARHGAP21 PPP3CA IFIT3 LRRFIP1 DLGAP5 OSBPL2 COX6C FXYD5 NDUFAF2 NCBP3 TMPO LMO7 CEP20 CYP1B1 BRD7 PPP1CB CDK11A DNAJC3 ANKRD11 SETD5 NRDC TPX2 MRPS18B CHML PTMA NDUFA1 HNRNPC CD320 ALCAM CEP350 ZNF195 HIF1A FAU ANP32E MKI67 JAK1 HSPB1 AATF DDAH2 NPAS2 AKR1C1 TUT4 LCN2 AOPEP TRIP11 CHRAC1 TAOK3 ANKRD12 NR2F2 OSBPL8 DHX16 TNFSF15 GNB1 DNAJA1 EGR1 KIF5B NCOR1 CEP55 DST MIGA1 ZNF669 ZNF207 SMIM26 EIF4EBP1 CST4 CISD1 ZDHHC17 BRK1 MRPL58 SKIL SLC52A2 NKTR CNP ATP6V0E1 TLK2 BRWD1 PRC1 APPL1 NDUFA6 NDUFA12 KRAS SLC25A6 TCERG1 HIGD2A LARP1 RIOK3 UBTF NASP MYL9 NFIA PSMD12 BDP1 BIRC3 RPL9 RNF149 FTH1 SLAIN2 RPL18A CST2 FCF1 REV1 TRNAU1AP EMP2 MDM4 CYLD DNAJC8 SELENOM GOLGA3 SELENOW CSTB CENPF RPS12 CXCL3 KRT10 ARRDC3 FAM168B CHD8 PCSK5 NUSAP1 RBPJ BCLAF1 KAT6B SIL1 SPOPL ATF6 BRD4 PTMS BOD1L1 KIF20B ZNF785 RPL27 RESF1 POLR2F LARS1 H1-2 SLIRP SECISBP2L TRIM8 SLTM ARID5B CKAP4 ZNF37A PAK2 TOP2A MTREX NAP1L4 MIS18BP1 NKIRAS1 CCAR1 TSPO FEN1 AIRIM CDC16 METTL17 MAP4 COX7C SUB1 SERPINE2 TSPYL2 PIK3CA UQCRH ST3GAL1 PMAIP1 THOC1 GTPBP4 STIM2 RPL19 BAZ1A S100A6 ATP6V1F CHCHD2 ELOA TOP1 PPP2R3C TMEM242 CREBBP HOOK3 ADGRF5 SCARB2 PKN2 UQCRQ HUWE1 RO60 CD14 PTCD3 CFLAR METTL26 DYNC2I1 PFDN5 COX7A2 TMEM87A MEF2A RDH14 STAU1 LY6E G0S2 ABI1 EIF3K CIAO2B HNRNPU LRP10 MMP14 GMNN RAE1 SUPT16H RNF213 S100A13 PBXIP1 TCF7L2 GRN KPNA5 S100A4 MAP3K5 RPL30 ISG20 NUFIP2 MKLN1 TJAP1 ZMYND8 BRIX1 PDIA4 PBRM1 B2M LTAP1 PLIN2 GOLGA8B AKAP9 UGGT2 LOXL2 H1-0 HSDL2 LUC7L3 PTPRA TIA1 OPN3 ACTR6 ARL6IP1 PCGF3 GLT8D1 ROCK1 NR2F1 C5orf15 CBX5 BLCAP H6PD CKS2 YES1 NFATC2IP IFT81 SH3GLB1 SMARCC1 LRP5 WTAP GIPC1 PEG10 ATP5MK COX7B GDF15 SOCS4 EHF HIPK2 ITCH VPS53 ERCC6L2 SMARCA1 EDARADD BTN2A1 ZNF7 CEP83 ASPM MAGT1 DMTF1 DDX5 RIF1 COPRS SAMD8 SELENOK COX20 STC1 PPM1G IFI27L2 GPATCH8 PDS5A ISG15 ADAR SUPT5H DNAJC10 HMGN5 CDKN2C EPS8 OGFR PIK3R1 SNX16 TTC3 APLP2 OPA1 SNX2 FANCI HLA-DRB5 C12orf57 NRP1 FKBP7 MYEOV GNL1 NUCLEOLIN POLK DNMT1 CDKN2D CFAP20 AFF4 NDUFV3 SLC25A36 ARHGAP5 TPR RPL32 WDR82 ACSL3 SYNCRIP RPS10 RPL28 MRPL1 HMGB1 USP22 PTPN12 GOLM1 EEF1A1 NDUFAF3 WAPL IGFBP7 CHD2 USO1 ZNF83 UBE2C KTN1 TMEM14C TNFAIP2 ZNF106 RPLP1 VEZF1 SCNM1 IPO5 ANKRD1 NBEA NKX3-1 PPWD1 DHX40 SEC63 CCNG2 MLLT6 PTPN11 C14orf119 ARL5A MACF1 TMEM18 ITGA1 RPL24 TNFRSF10A RUFY1 TIPRL MIER1 CHD4 NOP53 SNRPE UBXN7 AGL RAB34 CDC42BPA LDB2 MIF GANAB CARD8 RPS29 BPTF CREB3 CKAP2 HAS2 PDCD4 SERINC1 TNPO1 ACTB GPN3 KMT2A DECR1 C6orf62 NOG TMF1 VEGFA PIAS3 SCAMP1 GALNT1 CREBRF SLC5A3 CST3 TMOD3 HLA-DPA1 SEMA4D UTP23 PRPF38B TMEM14B HECTD1 MORF4L2 ELK3 EIF4B PPIG VCP THOC2 ITGB1 RBM26 TNFRSF12A ECPAS LSM1 CAPRIN1 CAPN2 UBR5 HLA-G ETS1 COPS6 RPL38 S100A11 USP47 RPS28 POFUT4 NARF CST1 SLIT2 AKR1B1 MT1X NAMPT SMIM29 TMEM160 MYSM1 CD2AP RAD21 EBNA1BP2 TARDBP TPT1 CDA TMEM123 STAT1 ATF7IP RBM25 LSM3 NTMT1 SLU7 G3BP2 ABCF1 SLC35B1 DPYSL2 KEAP1 COA1 NSD3 ZNF146 LPIN1 PPP1CC ID3 NPEPPS RPS27A CD55 RNF145 KRT81 BIRC5 IFNAR1 AK2 EIF2AK1 RAB14 CTNNBL1 PSMC1 TAF1 CHD3 PCNT NALF1 HMGN3 P4HA1 TXNIP UFC1 RFC1 SMC4 SMNDC1 TRMT11 TRAPPC2L SHISA2 HMGB2 PRPF3 NPC2 RALB GOLIM4 SMIM30 RPL39 NDUFB3 UACA IFIT2 GOLGB1 WARS1 PLEKHA1 BAZ2B TACSTD2 DCTN3 MAD2L1 ZNF462 MORF4L1 AP3B1 COX4I1 RSRC2 CDCP1 MAP4K4 SLPI ZNF148 DNAAF2 PRRC2C SRP72 RPS13 ASH1L HSPH1 EIF6 ZKSCAN1 ATP5F1B RPL31 MOB3A ACTN4 COPS4 COXFA4 SLC2A6 YPEL3 ARL2 MAEA PARP14 SLC43A3 YWHAZ MRPL46 BRD2 SMC2 CPOX UBA2 BROX TMX4 RBM3 FTL CCDC88A BBX SNTB2 IMMP1L TIPARP WDR6 UTP11 IFNAR2 SAT1 JMY MRPL3 PTTG1 AK4 WFDC2 SCD

Column: oncotarget-09-23274-s007.xlsx-up_in_1vALL-Glycolysis_pathway_p_6_6E-8
Caption: examined these cells in isolation, based on the above clusters (Supplementary Figure 5Bi & **5E**)
Genes (10): TPI1 PFKL ALDOA PGK1 PPP2R1A ENO2 GAPDH PKM PGAM1 PFKP

Column: oncotarget-09-23274-s007.xlsx-up_in_1vALL-ELK1_transcription_factor_binding_site_p_1_4E-3
Caption: examined these cells in isolation, based on the above clusters (Supplementary Figure 5Bi & **5E**)
Genes (33): ERH ALDOA TBCC BANF1 ARPC4 SRSF6 ITM2C BABAM1 RPS3A ATF6B MRPL52 GTF2A2 SF3B4 RSU1 MRPS18A LYPLA2 TBC1D17 BAG6 TUFM PSMC4 WFDC2 AP2S1 HNRNPH1 HIF1AN TRAPPC1 RFXANK CCT7 CUTC SF3B3 SDF2 PUF60 RING1 LMAN2

Column: oncotarget-09-23274-s005.xlsx-Glucose_up-Glycolysis_pathway_p_3_6E-7
Caption: oxidative phosphorylation (p=2.9×10-7) pathways in glucose- versus fructose-cultured mammosphere cells respectively (Figure 5Bi & **Supplementary Figure 5C**)
Genes (7): ALDOA PGAM1 TPI1 PFKP GPI ENO1 PGK1

Column: oncotarget-09-23274-s005.xlsx-Glucose_up-HIF1_transcription_factor_binding_site_p_1_8E-2
Caption: oxidative phosphorylation (p=2.9×10-7) pathways in glucose- versus fructose-cultured mammosphere cells respectively (Figure 5Bi & **Supplementary Figure 5C**)
Genes (9): GBE1 PGK1 DDIT4 ENO1 ERO1A LDHA STC1 PTEN NR2F2

Column: oncotarget-09-23274-s005.xlsx-Fructose_up-Oxidative_phosphorylation_pathway_p_2_9E-7
Caption: oxidative phosphorylation (p=2.9×10-7) pathways in glucose- versus fructose-cultured mammosphere cells respectively (Figure 5Bi & **Supplementary Figure 5C**)
Genes (9): COX7C COX6C ATP6V0E1 COX6B1 ATP5MC3 COX8A COX5A NDUFA6 NDUFB1
